Paper: PMC8327780 (part 1 of 3)
Gene lists read by software from the paper's tables and supplementary files (Rummagene). Names were converted to human gene symbols, whatever the organism studied; row order is not kept.

Column: Table_2.xlsx-Sheet1-Unnamed_3
Caption: their respective controls were measured. MDA-MB-468 breast cancer cells were treated with 50 µM AG-**2**  Click here for additional data file
Genes (2107): AASDHPPT ABCC1 ABCC5 ABCF2 ABCG8 ABHD12 ABHD15 ABL2 ABLIM1 ACKR3 ACOX1 ACP1 ACSBG1 ACSL1 ACSL4 ACSL6 ACSS1 ACTG1 ACTR1A ACVRL1 ADAMTS18 ADAP1 ADAP2 ADARB1 ADCY1 ADCYAP1R1 ADD1 ADGRG3 ADIPOR2 ADIRF ADNP ADNP2 ADO ADPRH AFAP1L2 AFF4 AGAP1 AGAP9 AGO1 AGO2 AGTR1 AHNAK AIFM1 AIMP1 AIMP2 AIP AJAP1 AKAP5 AKIRIN1 AKIRIN2 AKR1A1 AKR1B1 AKR7A2 AKR7L AKT1 AKT2 ALAS1 ALDH9A1 ALDOA ALDOC ALKBH3 ALS2 AMMECR1L AMOTL2 ANAPC5 ANK1 ANK3 ANKFY1 ANKMY1 ANKRD11 ANKRD18A ANKRD28 ANKRD36 ANKRD40 ANKS1A ANO6 ANXA4 AP2A1 AP2A2 AP2B1 AP2M1 AP3M2 AP4S1 APAF1 APC APC2 APEH APEX1 API5 APLN APOA1 APOL2 APOL6 APP APPL1 AQR AR ARC AREG ARF3 ARF6 ARFGAP1 ARFGEF3 ARHGAP1 ARHGDIA ARHGDIB ARHGEF2 ARHGEF39 ARID1A ARK2C ARL4D ARL5C ARL6IP4 ARL6IP6 ARPC3 ARRB2 ARSB ARSD ARSJ ASB6 ASCC1 ASCL1 ASH1L ASPH ASXL1 ATG4A ATG4B ATG4C ATG4D ATG5 ATG7 ATG9A ATIC ATM ATP13A4 ATP1A3 ATP2B4 ATP5MK ATP6V0D1 ATP6V1E1 ATP6V1F ATP6V1G1 ATP8B2 ATXN1 ATXN1L ATXN2L ATXN7 ATXN7L1 AXIN2 AXL B3GALNT1 B3GALNT2 B4GALNT3 B4GALT1 B4GALT3 B4GALT5 BAG1 BAG3 BAG6 BAHD1 BAK1 BAMBI BARHL1 BAX BAZ1B BAZ2A BCAS1 BCL10 BCL2 BCL2A1 BCL2L1 BCL2L11 BCL2L13 BCL2L2-PABPN1 BCLAF1 BCORL1 BDH1 BECN1 BEND4 BFAR BICC1 BIK BIRC2 BIRC3 BIRC5 BIRC6 BLMH BLOC1S5 BLTP3A BLVRA BMI1 BMP2K BMP3 BMP7 BMPR2 BNC2 BNIP2 BNIP3 BRCA1 BRMS1L BTBD9 BTD BTF3L4 C10orf67 C15orf61 C18orf32 C1D C1QTNF6 C1orf115 C1orf56 C21orf91 C22orf39 C22orf42 C2orf72 C3orf62 C5orf24 C6orf141 C6orf47 C8A CABP4 CABP7 CACNA2D3 CACNB3 CACNG7 CACNG8 CAD CALD1 CALM1 CALM3 CALR CAMTA1 CAMTA2 CANX CAPG CAPN1 CAPN13 CAPN6 CAPRIN1 CAPZA2 CAPZB CARF CARNS1 CASK CASP1 CASP10 CASP14 CASP3 CASP6 CASP7 CASP8 CASP9 CASS4 CBLB CBX3 CBX5 CBX6 CCDC117 CCDC32 CCDC59 CCDC85C CCDC88A CCDC9B CCL16 CCL22 CCND1 CCND3 CCNE2 CCNF CCNL1 CCNT1 CCNT2 CCS CCT3 CD200 CD24 CD27 CD2AP CD40 CD40LG CD44 CD55 CD70 CDAN1 CDC20 CDC23 CDC25A CDC25B CDC25C CDC42 CDC5L CDH1 CDK1 CDK13 CDK15 CDK17 CDK2 CDK4 CDK6 CDK7 CDK9 CDKL1 CDKN1A CDKN1B CDKN2A CDKN2AIP CDKN2B CDKN2C CDON CEACAM5 CEBPB CEBPD CEMIP2 CENPM CENPN CEP135 CEP162 CEP170 CEP72 CEP78 CEP97 CFHR3 CFL1 CFLAR CGNL1 CHAC1 CHCHD3 CHD9 CHERP CHMP3 CIDEA CIDEB CIP2A CKAP5 CLASP1 CLCN7 CLDN12 CLDND1 CLIC4 CLIC5 CLNK CLOCK CLPB CLTB CMAS CMC4 CMIP CMKLR1 CMPK1 CMSS1 CNIH1 CNOT1 CNOT4 CNOT6L COA8 COASY COLEC10 COLGALT1 COMMD9 COPA COPB2 COPZ1 COQ7 CORO1B COX6B1 CPEB2 CPEB3 CPNE3 CPT2 CRABP2 CRACD CRADD CRCP CREB1 CREBBP CREBL2 CREBRF CRK CRKL CRYAA CRYBG1 CRYZ CS CSDC2 CSE1L CSF1R CSNK1A1 CSRNP3 CSTF1 CSTF2 CTBP1 CTC1 CTDNEP1 CTIF CTNNB1 CTSE CTTN CXCL10 CXCL5 CXCL9 CXCR4 CYB561A3 CYB561D1 CYB5B CYBB CYCS CYFIP2 CYLD CYP1B1 CYP27B1 CYP51A1 CYP7B1 CYTH1 CYTH3 D2HGDH DAPK1 DAPK2 DBT DCAF17 DCAF7 DCAF8 DCP1A DCTN5 DCTN6 DCTPP1 DDA1 DDAH1 DDAH2 DDX10 DDX19B DDX21 DDX24 DDX3X DDX46 DDX56 DEGS1 DENND5B DENND6A DEPDC1B DFFA DGAT1 DGAT2L6 DGCR6L DGKZ DGUOK DHCR7 DHX33 DHX38 DIABLO DIAPH2 DIO1 DIPK1C DIXDC1 DLC1 DLL1 DMAC2L DMTN DNAAF3 DNAH3 DNAJA3 DNAJB6 DNAJC5 DNTTIP2 DOCK3 DPF3 DPP8 DPY19L1 DPYSL2 DPYSL3 DR1 DRC5 DRG1 DROSHA DSN1 DSP DTX1 DTYMK DUSP18 DUSP28 DUSP3 DUSP4 DUT DYNLL2 DYRK3 E2F1 E2F3 E2F5 EAF1 ECD EDEM3 EDN1 EDN2 EDNRA EEA1 EEF1A1 EEIG2 EFHB EFHD2 EFNA3 EFNB1 EGFR EHD1 EI24 EID2 EIF1 EIF1AX EIF2AK4 EIF2B2 EIF3B EIF3C EIF4A2 EIF4B EIF4EBP2 EIF4G1 EIF5A EIF5AL1 ELAVL3 ELK4 EMCN EMP1 EMX2 EN2 ENC1 ENPP2 ENTPD4 ENTPD7 ENTREP3 EOGT EPB41L2 EPHA2 EPHA5 EPHA6 EPHX2 EPS8L2 ERBB2 ERCC6L ERLIN1 ERLIN2 ERP44 ESCO1 ESM1 ESR1 ESRRA ESS2 ESYT2 ETF1 EVC2 EVI5L EWSR1 EXO5 EXOC7 EXT2 EYA4 EZH2 F2 F2RL1 F3 F8A2 F8A3 FAAP100 FADS2 FAH FAM117B FAM13A FAM217B FAM3C FAM43B FANCM FARSB FASLG FASN FAXC FBLIM1 FBRS FBRSL1 FBXL19 FBXL20 FBXO2 FCGR3B FDX1 FEM1A FEM1B FEN1 FER FGD4 FGF9 FH FHIP2A FICD FIGN FIZ1 FJX1 FKBP14 FKBP1B FKBP8 FLII FLOT2 FMNL3 FOS FOSB FOSL1 FOXJ2 FOXJ3 FOXK1 FOXN3 FOXO1 FOXP1 FOXP4 FRMD4A FRMPD4 FRYL FSD2 FSTL4 FUS FUT8 FXR1 FZD6 FZR1 G3BP2 G6PC1 GADD45A GAGE1 GALNT1 GALNT13 GALNT7 GAN GANAB GAPVD1 GAS1 GATA4 GATA6 GATAD2A GATD3 GBP4 GCN1 GDE1 GDF5 GDI1 GEMIN5 GFPT1 GFPT2 GFRA1 GFRA3 GGA2 GIGYF1 GIGYF2 GIN1 GINM1 GINS4 GJB1 GJB7 GJD2 GJD3 GK5 GLDC GLI2 GLRX3 GMFB GMNN GNA11 GNAI3 GNB4 GNG2 GNL1 GNL3L GNPDA1 GNS GOLT1B GORAB GORASP2 GPBP1L1 GPC4 GPC5 GPHA2 GPI GPN2 GPR146 GPR156 GPR26 GPR45 GPRC5A GPS1 GPSM2 GPX8 GRAP2 GRB2 GRINA GRM5 GRM6 GRM7 GRPEL2 GRSF1 GSG1 GSK3B GTF2E1 GTF2H5 GTF3C1 GTF3C3 GTPBP10 GTPBP2 GXYLT1 GXYLT2 GYG1 H1-0 H1-1 H1-10 H1-2 H1-3 H1-4 H1-5 H2AC1 H2AC11 H2AC12 H2AC13 H2AC14 H2AC15 H2AC16 H2AC17 H2AC18 H2AC19 H2AC20 H2AC21 H2AC25 H2AC4 H2AC6 H2AC7 H2AC8 H2BC1 H2BC11 H2BC17 H2BC21 H2BC26 H2BC3 H3-3A H3-3B H3-4 H3C1 H3C10 H3C11 H3C12 H3C13 H3C14 H3C15 H3C2 H3C3 H3C4 H3C6 H3C7 H3C8 H4C1 H4C11 H4C12 H4C13 H4C14 H4C15 H4C16 H4C2 H4C3 H4C4 H4C5 H4C6 H4C8 H4C9 HASPIN HDAC1 HDLBP HES4 HEYL HGS HHIPL1 HIBADH HIC2 HIF1A HIPK1 HIPK3 HIRIP3 HIVEP3 HLA-C HLA-DOA HLF HMGA1 HMGA2 HMGB1 HMGB2 HMX1 HNF4A HNF4G HNRNPA0 HNRNPA1 HNRNPA1L2 HNRNPAB HNRNPC HNRNPF HNRNPUL1 HOOK3 HOXA10 HOXA13 HOXB3 HOXB5 HOXB8 HOXD1 HOXD10 HOXD13 HPGD HPR HPRT1 HPS4 HPSE HRK HS3ST1 HSD11B1L HSD17B10 HSP90AA1 HSPA13 HSPA1A HSPA1B HSPA4 HSPA4L HTR1A HUWE1 IBA57 ICMT ID4 IDE IER3IP1 IER5 IFI27 IFITM1 IFNB1 IFNLR1 IFT140 IGF1R IGF2 IGF2BP3 IGF2R IGLON5 IK IKZF2 IL10 IL17RA IL20RB IL6R IL6ST ILRUN IMMT IMP3 IMP4 IMPA1 IMPDH1 IMPDH2 INCENP ING1 ING4 INHBB INO80D INTS10 IP6K1 IPPK IQGAP2 IRAK1 IRGQ IRS2 ITGA11 ITGA5 ITGA6 ITGB3 ITGB3BP ITPRIPL2 IVNS1ABP JAG1 JAK2 JARID2 KANK2 KANSL1L KANSL2 KBTBD6 KBTBD8 KCNC1 KCNE4 KCNH1 KCNH2 KCNIP3 KCNK12 KCNMB1 KCNN1 KCNQ5 KCTD15 KCTD2 KDELR1 KDELR2 KDM2B KDM4A KDM5B KDSR KHDRBS1 KIAA0040 KIAA0319L KIAA1143 KIAA1549L KIAA1671 KIAA1958 KIDINS220 KIF11 KIF13A KIF1A KIF2A KIF2C KIF3B KIF4A KIF5B KIF6 KIT KLB KLC1 KLF12 KLF2 KLF4 KLF8 KLHDC10 KLHL15 KLHL21 KLHL32 KLK10 KLK2 KMT2B KMT2D KMT5A KPNA1 KPNA2 KPNA4 KPNA6 KRAS KRR1 KRT74 KRT8 KRTAP13-2 KRTAP21-2 KRTAP4-9 KTN1 L1CAM L2HGDH LAD1 LARP1 LARP1B LARP4 LASP1 LATS2 LAX1 LCLAT1 LCOR LDHA LDLR LEF1 LEFTY1 LENG9 LHFPL2 LHPP LIMCH1 LIN54 LIN7C LINS1 LIPA LIX1L LLPH LMNB1 LMNB2 LNPK LONRF2 LPAR2 LPP LRATD2 LRCH3 LRIG2 LRR1 LRRC1 LRRC15 LRRC2 LRRC27 LRRC28 LRRC38 LRRC3C LRRC40 LRRC8B LRRFIP1 LRRK2 LRSAM1 LSAMP LTA LTBR LTF LURAP1 LYPD1 LYPLA2 LYSMD3 MAF MAFG MAGEA12 MAGEA2 MAGEA3 MAGEA6 MAGEL2 MAGI1 MALT1 MAML2 MAP1B MAP2 MAP2K1 MAP2K2 MAP3K1 MAP3K14 MAP3K7 MAP3K9 MAP4 MAPK1 MAPK10 MAPK1IP1L MAPK3 MAPK6 MAPK8 MAPKBP1 MARCKS MARK2 MAST3 MAT1A MAT2A MAZ MBD2 MBD6 MBNL1 MBNL3 MCFD2 MCL1 MCM10 MCM2 MCM3 MCM4 MCM5 MCM6 MCM7 MCMBP MCRIP1 MDM2 MDM4 ME1 MEAK7 MECP2 MED13 MED13L MED15 MED23 MED28 MEMO1 MET METAP1 METTL15 METTL16 METTL21A METTL27 MEX3A MFN2 MFSD8 MGLL MGRN1 MIB2 MICALL1 MIDN MIEF1 MIGA1 MIMS2 MIPOL1 MIS18BP1 MITF MKI67 MKLN1 MKNK2 MLEC MLLT1 MLXIP MMP11 MMP17 MMP7 MMS19 MOAP1 MOB1A MOCS2 MOG MOGAT3 MOGS MOV10 MPDU1 MPEG1 MPL MPP2 MRE11 MRFAP1 MRNIP MRPL10 MRPL12 MRPL41 MRPL52 MRPS18A MRPS21 MRPS26 MS4A1 MSANTD3 MSN MST1 MT-CYB MTA1 MTA2 MTAP MTCH1 MTDH MTFR1L MTHFR MTMR10 MTMR2 MTMR3 MTMR4 MTMR9 MTOR MTPAP MTSS1 MYB MYC MYCBP MYCN MYH9 MYL12B MYLIP MYLK3 MYLK4 MYO18A MYO1C MYO5A MYOF MYPN NAA10 NAA20 NAA25 NAA40 NAA50 NACC1 NACC2 NAGK NAIP NAMPT NANOG NARF NASP NAT14 NAV1 NAV2 NBPF1 NBPF10 NBPF11 NBPF12 NBPF14 NBPF15 NBPF3 NCAPD2 NCAPG NCBP2 NCK1 NCKAP1 NCLN NCOA1 NCOA3 NCOA6 NCS1 NDE1 NDRG1 NDUFA11 NEBL NEK9 NELFCD NEUROD2 NFASC NFE2L1 NFIC NFIX NFKB1 NFKBIA NFS1 NHS NIPBL NIT1 NLGN4X NLN NLRC5 NMNAT1 NNT NOD1 NOL3 NOL9 NOP53 NOS1AP NOTCH1 NOTCH2 NOTO NPEPPS NPTN NPTX2 NPTXR NR2E1 NR3C2 NR4A2 NRAS NREP NRG4 NRIP1 NRIP3 NSA2 NSD2 NSUN5 NT5C2 NT5DC2 NT5E NTN1 NUBP1 NUCKS1 NUDT16 NUDT2 NUDT3 NUDT5 NUFIP2 NUMB NUP210 NUP42 NUP58 NUP62 NUP93 NUP98 NUS1 NXPH3 ODAPH OGDH OGFOD1 OLIG3 OLR1 ONECUT3 OPA1 OR7D2 ORC1 ORMDL1 OSTM1 P2RY1 P4HB PA2G4 PABPC1 PABPC3 PABPN1 PACSIN2 PAK2 PAM PAPLN PARP15 PATZ1 PAWR PAX9 PCARE PCBP2 PCDH17 PCDHA6 PCGF3 PCK1 PCP4L1 PCTP PCYOX1 PDCL PDE3A PDGFRA PDGFRB PDLIM3 PDP2 PDRG1 PDXK PDZD8 PEA15 PEBP1 PEDS1 PEDS1-UBE2V1 PEG10 PELI1 PELP1 PEPD PER1 PEX2 PFKL PFN2 PGAP4 PGBD4 PGGT1B PHACTR4 PHAF1 PHETA1 PHF19 PHF3 PHIP PHLDA3 PHLPP1 PHLPP2 PIAS4 PIGN PIGO PIGS PIGT PIK3CG PIP4K2C PIP4P1 PIP5K1A PJVK PKIA PKM PKP2 PLA2G2D PLAGL2 PLCG1 PLEKHA1 PLEKHA2 PLEKHA6 PLIN3 PLPBP PLRG1 PLXDC2 PLXND1 PMAIP1 PML PNMA2 PNMA8B PNPLA6 PNRC2 PODXL POF1B POFUT1 POFUT2 POFUT3 POGZ POLA2 POLD1 POLD3 POLH POLL POLR1G POLR2A POLR2F POLR2L POLR3E POLR3H POLR3K POM121 POP1 PORCN POTED POTEG POTEM POU2F1 POU5F1 PPA1 PPAN PPARA PPIA PPIB PPM1A PPM1E PPM1L PPP1CC PPP1R10 PPP1R11 PPP1R15B PPP1R16B PPP1R3E PPP1R9B PPP2R1B PPP2R5E PPP3R1 PPP6C PPP6R1 PPP6R3 PRDM6 PRELID2 PRIM1 PRKCB PRKD1 PRKDC PRLR PROSER1 PRPF38A PRPF40A PRR11 PRR12 PRR3 PRRC2B PRRG4 PSD4 PSMB5 PSMB9 PSMD1 PSMD3 PSMD8 PTCD1 PTCD2 PTCD3 PTCHD1 PTDSS1 PTEN PTGDR2 PTGES2 PTK2 PTMA PTMS PTP4A1 PTPN11 PTPRD PTPRJ PTPRK PTPRT PTX3 PUM1 PUM2 PUS3 PUS7 PWP2 PXK PXMP4 PYCR1 PYGB PYGO1 QDPR QKI QPCTL QPRT QTMAN RAB10 RAB11FIP1 RAB11FIP4 RAB15 RAB1A RAB22A RAB27A RAB3GAP2 RAB4A RAB5B RAB5C RAB9B RABGAP1 RAC1 RAD18 RAD23B RAD51 RAE1 RAI14 RALB RALGPS2 RALY RAN RANBP2 RANGAP1 RAP1GAP2 RAP2A RAP2B RAP2C RAPGEF1 RAPGEF3 RASSF2 RASSF8 RBAK RBBP4 RBCK1 RBM12 RBM15B RBM22 RBM26 RBM27 RBM28 RBM3 RBM33 RBM38 RBM4B RBM7 RBM8A RBP2 RBPJL RBSN RCAN1 RCN1 RDH11 REEP2 REEP3 REL REST RETSAT REXO1 RGMB RGP1 RGS17 RGS6 RHOC RICTOR RIMOC1 RIMS2 RIN3 RINT1 RIPK2 RNASEH2B RNF103-CHMP3 RNF152 RNF167 RNF169 RNF185 RNF187 RNF213 RNF217 RNF40 RNF8 RNMT ROBO1 ROCK1 ROCK2 RORA RPAP2 RPF2 RPH3A RPH3AL RPIA RPL15 RPL18A RPL23A RPL26 RPL28 RPL3 RPL37 RPL4 RPL7L1 RPLP1 RPP14 RPP25 RPP25L RPS2 RPS24 RPS4Y1 RPS6KA5 RPS6KL1 RPS7 RRAGA RRAGD RRAS RRBP1 RREB1 RRM2 RRP1 RRP1B RS1 RSPO1 RSU1 RTCB RTL8A RTL8C RTN4 RUNX2 RWDD1 RWDD2A RXRA S100A2 S100P SAA1 SAC3D1 SACK1C SACK1F SAMD4B SAMD7 SAPCD2 SAR1A SATB2 SBNO1 SC5D SCAMP2 SCD SCML2 SCN4B SCOC SCYL3 SDE2 SEC14L5 SEC22C SEC61A1 SELENOH SELENOI SELENON SEMA3E SENP1 SERBP1 SERPINB1 SERPINE1 SERPINF2 SESN1 SESN2 SET SETBP1 SETD3 SETD5 SETD7 SF3B1 SF3B3 SF3B4 SFMBT2 SFN SFRP1 SFRP4 SGCD SGK1 SGPP1 SH2B1 SH2D4A SH3BGRL3 SHANK3 SHISA4 SHMT1 SHMT2 SHOC2 SHROOM3 SIAH1 SIAH2 SIGLEC10 SIKE1 SIRT1 SIRT6 SIRT7 SIVA1 SIX4 SKI SKIC3 SKIL SLC11A2 SLC12A5 SLC16A1 SLC16A5 SLC16A9 SLC19A3 SLC1A5 SLC23A1 SLC25A15 SLC25A34 SLC25A36 SLC25A37 SLC25A6 SLC26A9 SLC29A2 SLC2A14 SLC2A3 SLC2A5 SLC30A6 SLC31A1 SLC35B3 SLC35F1 SLC35F6 SLC35G1 SLC35G2 SLC35H1 SLC37A2 SLC39A6 SLC41A1 SLC46A3 SLC4A2 SLC4A7 SLC5A3 SLC66A2 SLC67A2 SLC6A16 SLC6A4 SLC71A1 SLC71A2 SLC7A14 SLC7A5 SLC7A7 SLC9A8 SLU7 SMAD3 SMAD4 SMAD5 SMARCA2 SMARCA4 SMARCC1 SMARCC2 SMARCD2 SMC1A SMIM15 SMYD1 SNAI1 SNAP23 SNED1 SNRK SNRPA1 SNRPB2 SNTB2 SNX12 SNX3 SOCS4 SOD2 SON SORD SORT1 SOWAHC SOX2 SOX7 SOX9 SP1 SP140L SPAM1 SPATA2 SPATA6 SPATS2L SPEN SPI1 SPIB SPNS1 SPOCD1 SPOP SPPL3 SPRING1 SPRY4 SPTAN1 SPTBN1 SRC SRCIN1 SREBF1 SRM SRPRA SRRM2 SRSF1 SSBP2 SSX2 SSX2B SSX5 ST3GAL1 ST8SIA4 STAG2 STAM STAM2 STARD5 STARD8 STAT1 STAT5B STAT6 STC2 STIM1 STK38 STK4 STMN1 STOML2 STRAP STX16 STX1A STX3 STYX SUB1 SUCLG1 SUGT1 SULT1B1 SUPT5H SURF2 SURF4 SUZ12 SYNCRIP SYNE2 SYNGR2 SYNPO2L SYT1 SZT2 TAB2 TACR3 TADA2A TADA2B TAGLN2 TAOK1 TARS1 TASOR TATDN2 TBC1D15 TBC1D22B TBC1D8 TBCE TBL1XR1 TBL3 TCEAL1 TCF7 TCOF1 TEAD1 TECPR2 TENM4 TENT4A TENT5A TENT5B TES TET3 TEX9 TFAM TFDP2 TFPI TFRC TGFBR2 TGIF1 TGIF2 TGM2 THAP12 THOC2 THSD7A TIAL1 TIGAR TIMELESS TIMM50 TJP2 TLE1 TLE3 TLR2 TLR4 TLR5 TM4SF19 TM9SF3 TMA16 TMBIM6 TMC5 TMED5 TMEM109 TMEM11 TMEM130 TMEM132B TMEM135 TMEM151A TMEM151B TMEM161B TMEM167A TMEM184B TMEM237 TMEM43 TMEM50B TMEM68 TMEM74B TMEM86A TMEM98 TMEM9B TMLHE TMOD2 TMOD3 TMPRSS11B TMSB10 TMTC3 TNF TNFAIP1 TNFRSF10A TNFRSF10B TNFRSF13C TNFRSF1A TNFRSF21 TNFRSF6B TNFSF14 TNIP1 TNIP3 TNPO1 TNPO2 TNPO3 TNRC18 TNRC6A TNRC6B TNS1 TOGARAM2 TOM1 TOM1L2 TOMM20 TOMM40 TOR1AIP1 TOR1AIP2 TOX4 TP53 TP53BP2 TP73 TPCN2 TPD52 TPM1 TPM3 TPPP TPR TPST2 TRAF1 TRAF2 TRAF3 TRAF6 TRAF7 TRAIP TRAM2 TREM2 TRIB1 TRIB2 TRIM2 TRIM27 TRIM33 TRIM4 TRIM44 TRIM66 TRIM71 TRMU TRPM2 TRPV2 TSC22D2 TSHZ2 TSN TSPAN14 TSPAN2 TSPAN6 TTLL12 TTLL7 TTYH3 TUBB2A TUBD1 TWF1 TWNK TXK TXLNA TXLNG TXNIP TXNL1 TXNL4B TXNRD1 TYMS TYRO3 U2SURP UBA2 UBAP2 UBE2D3 UBE2G2 UBE2J2 UBE2S UBE2V1 UBE2V2 UBE3C UBE4B UBL4A UBN2 UBP1 UBQLN2 UBR4 UBXN2B UCK2 UHRF1 ULBP2 UNC119B UNK UPF1 UQCRB UQCRFS1 URB2 URM1 USF3 USP36 USP47 USP6NL UST UTP14A UTP18 UTP4 VAMP2 VASH1 VASN VAV3 VCF1 VCL VDR VEGFA VGLL3 VHL VIM VKORC1L1 VLDLR VMP1 VPS37B VPS37D VPS45 VPS52 VXN WASF2 WASF3 WASHC5 WBP11 WBP1L WDPCP WDR12 WDR13 WDR26 WDR33 WDR45B WDR77 WDR81 WDR83OS WEE2 WFDC6 WFIKKN2 WIPI2 WIZ WNK1 WNT1 WNT7A WNT7B WRN WSB1 WWC2 WWTR1 XIAP XKR4 XKR7 XPC XPO1 XRCC1 XRCC6 XRN1 YAE1 YBX1 YES1 YIPF2 YIPF5 YOD1 YWHAE YWHAQ YY1 YY2 ZAP70 ZBED3 ZBTB16 ZBTB18 ZBTB34 ZBTB44 ZBTB46 ZBTB5 ZBTB7B ZC2HC1A ZC3H12C ZC3H18 ZC3H4 ZCCHC14 ZCCHC24 ZCCHC3 ZDHHC16 ZDHHC20 ZEB2 ZER1 ZFPM1 ZFR ZFX ZFYVE27 ZKSCAN8 ZMAT5 ZMYM4 ZNF106 ZNF107 ZNF135 ZNF207 ZNF208 ZNF212 ZNF22 ZNF23 ZNF283 ZNF324 ZNF343 ZNF354B ZNF383 ZNF394 ZNF415 ZNF420 ZNF426 ZNF45 ZNF451 ZNF468 ZNF471 ZNF48 ZNF487 ZNF503 ZNF507 ZNF525 ZNF551 ZNF557 ZNF561 ZNF566 ZNF573 ZNF585B ZNF598 ZNF609 ZNF614 ZNF621 ZNF623 ZNF638 ZNF644 ZNF667 ZNF678 ZNF689 ZNF695 ZNF703 ZNF704 ZNF706 ZNF716 ZNF747 ZNF787 ZNF805 ZNF83 ZNF846 ZSWIM5 ZSWIM7 ZWINT ZXDA ZYG11B

Column: Table_10.xlsx-Sheet1-Unnamed_3
Caption: hsa-miR-3200-5p, hsa-miR-139-5p, hsa-miR-224-5p, hsa-miR-30b-3p, hsa-miR-181a-3p, hsa-miR-345-5p, hsa-miR-93-3p, hsa-miR-4291 and hsa-miR-128-3p ( Figure 3B and **Supplementary Table 10**)  Click here for additional data file
Genes (1780): A2M AAGAB ABCA1 ABCC1 ABCC12 ABCG1 ABCG8 ABHD17C ABI2 ABL2 ABR ACAA2 ACADL ACADM ACAP2 ACIN1 ACLY ACSL1 ACSL5 ACTB ACTC1 ACTN1 ADA2 ADAM12 ADAMTS17 ADAMTS4 ADAMTS5 ADAP1 ADAR ADD1 ADGRL4 ADIPOQ ADM2 ADNP2 ADO ADORA2B ADRA2B ADRM1 ADSL AFF4 AFG2A AGAP1 AGAP9 AGBL5 AGO1 AGO4 AGTRAP AGXT2 AHDC1 AHR AJUBA AKIP1 AKIRIN1 AKR7A2 ALDH4A1 ALDH9A1 ALDOA ALG10B ALG14 ALPI ALS2 AMOTL2 ANAPC7 ANGPT4 ANKFY1 ANKRD27 ANKRD40 ANP32E AP2M1 AP3D1 AP3M1 AP3S2 AP5M1 APC APEX1 API5 APLN APOA1 APOBEC3F APPBP2 AQP6 AQR ARC ARF6 ARFGAP1 ARFGAP3 ARHGAP12 ARHGAP31 ARHGAP32 ARHGAP42 ARHGAP5 ARHGDIA ARHGEF33 ARID2 ARID5B ARL2BP ARL4D ARL5B ARL5C ARL8B ARMH3 ARPC3 ARPIN-AP3S2 ARSB ARSK ASCC1 ASPA ASXL2 ATAD5 ATF3 ATF6 ATIC ATL3 ATP1A1 ATP1B4 ATP5F1A ATP6AP1 ATP6V1A ATP6V1C1 ATP8A1 ATPAF1 ATXN7L1 AZGP1 B3GALNT2 B3GALT5 B4GALT1 BACC1 BAG2 BAK1 BAP1 BAX BCL10 BCL11B BCL2 BCL2L1 BCL2L15 BCL2L2-PABPN1 BECN1 BEST3 BEX3 BICDL1 BIRC5 BKGD BLCAP BLOC1S2 BMI1 BMP3 BMPR2 BOC BPGM BPIFB3 BPNT1 BRCA2 BRI3BP BRWD1 BTBD19 BTF3L4 BTG2 BTNL3 BYSL C11orf58 C11orf98 C17orf75 C19orf47 C1QBP C1orf21 C21orf91 C2orf72 C3 C6 C6orf120 C6orf132 C7 CABLES1 CACNG7 CACNG8 CAD CALU CAMLG CAND1 CANX CAPN7 CAPZA2 CAPZB CASC3 CASP2 CASP3 CASP7 CASQ2 CBR1 CBX5 CBY3 CCDC117 CCDC127 CCDC22 CCDC59 CCDC6 CCDC62 CCDC77 CCDC85C CCDC86 CCL17 CCL22 CCNB1IP1 CCND1 CCND2 CCNF CCNG2 CCNK CCNT1 CCNY CCPG1 CCR4 CCT5 CD180 CD2AP CD300A CD3D CD40 CD40LG CDC20 CDC42 CDC42EP4 CDC50A CDCP1 CDH1 CDH5 CDH6 CDH7 CDK19 CDK6 CDKAL1 CDKN1A CDV3 CDY2B CEBPD CENPF CENPN CEP104 CEP135 CEP20 CEP43 CEP97 CERK CERS4 CERT1 CES3 CETN1 CFAP298 CFHR3 CGNL1 CHAC1 CHD9 CHEK2 CHIC1 CHMP1B CHORDC1 CHST1 CHST2 CHSY1 CIAPIN1 CISD1 CIT CKAP2L CLCA4 CLCC1 CLDN12 CLDN5 CLEC17A CLEC2D CLEC7A CLIC4 CLIP4 CLPB CLPP CLSPN CLSTN1 CMTM6 CNBP CNNM2 CNNM4 CNOT1 CNP COASY COL5A1 COPE COQ7 COX18 COX6B1 CPEB4 CPM CPSF2 CRCP CREB5 CRIPT CRIPTO3 CRISPLD2 CRKL CRLF3 CRPPA CRTAP CRY2 CSAG1 CSF1 CSNK1D CSRP2 CSTF1 CSTF2 CTC1 CTDNEP1 CTDSP1 CTNND1 CTSB CTSZ CTTNBP2NL CUL2 CXCL5 CXCR4 CXXC4 CYB561 CYCS CYP20A1 CYP2C9 CYP2W1 CYP51A1 CYRIB CYTH2 DAB2 DACT2 DAPK2 DARS1 DAZAP1 DAZAP2 DBR1 DCAF12 DCAF4L1 DCAF7 DCAF8 DCBLD2 DCK DCP2 DCPH1 DCX DDAH1 DDHD2 DDI2 DDX18 DDX19A DDX42 DDX6 DENND11 DERL1 DESI1 DFFA DHDDS DHFR DHODH DHX30 DHX40 DHX9 DIDO1 DIO1 DISC1 DMKN DMTN DMWD DNAH17 DNAJB8 DNAJC10 DNAJC24 DNAJC27 DNAJC28 DNAJC5 DNAJC8 DNAL1 DNTTIP2 DOCK5 DOCK7 DPH2 DPM2 DPP8 DPYSL2 DPYSL5 DSC3 DSE DSEL DSN1 DTD2 DUSP19 DUSP22 DUSP28 DUSP4 DYNC2LI1 DYNLL2 DYRK2 DYRK3 E2F1 E2F3 E2F6 E2F7 EAF1 EBNA1BP2 EDNRA EEF1A1 EEF1D EEF2 EEF2K EFEMP2 EFNA3 EFNB1 EGFR EHD2 EIF1AD EIF1AX EIF2AK1 EIF2S2 EIF4A1 EIF4A3 EIF4EBP1 EIF4ENIF1 EIF4H EIF5 EIF5A2 ELAVL3 ELFN2 ELL2 ELP1 EMC3 EN2 ENAH ENC1 ENO2 ENTPD1 EPB41L1 EPG5 EPGN EPHB1 EPHB2 EPHB4 ERCC6L2 ERG ESCO2 ESF1 ESRRA ETF1 ETV3 EVI5 EXOC4 EXOC8 EXOSC2 EXTL3 EYA4 F2RL2 F3 F8A2 F8A3 FAABTP FADD FADS6 FAHD1 FAM120A FAM13A FAM151B FAM162A FAM168B FAM174B FAM193B FAM217B FAM241A FAM50A FAM89A FAM89B FAM9B FAR1 FAT3 FBLN5 FBXL18 FBXO45 FBXO48 FBXO6 FBXW2 FBXW7 FBXW8 FCSK FDXACB1 FEM1A FEM1B FER FGF2 FIZ1 FKBP10 FKBP3 FKBP5 FLCN FNBP1 FNBP4 FNDC3B FNIP1 FOLR1 FOS FOSB FOSL2 FOXH1 FOXI2 FOXK1 FOXN2 FOXO1 FOXO6 FOXP4 FRA10AC1 FRRS1 FRYL FTO FUBP3 FURIN FUT2 FXYD2 FYN FYTTD1 FZD6 FZD9 G6PC3 GABARAP GAGE1 GAL GALNT1 GANAB GAPVD1 GARIN1A GARRE1 GAS7 GATA6 GBA1 GCAT GCC2 GCDH GCFC2 GCNT2 GCNT3 GCNT4 GDF15 GDNF GDPD5 GEMIN4 GEN1 GFPT2 GGA2 GGCX GHITM GIGYF1 GINM1 GIPC1 GLP2R GLRX GLUD1 GLUL GNA11 GNAI3 GNAQ GNB4 GNB5 GNG12 GNG4 GNL1 GNPTG GOLGA3 GOLGA8B GOLPH3L GORAB GOT2 GP5 GPAM GPAT4 GPATCH11 GPBP1 GPC4 GPHRA GPHRB GPI GPKOW GPR162 GPR83 GPRC5A GPRC5C GPRIN2 GPX8 GRAMD1C GRIK3 GRPEL2 GSK3B GSTO1 GTF3C1 H2BC5 H3-3B H3-5 HACD3 HACL1 HAL HASPIN HAUS3 HAVCR2 HDGF HECTD3 HES6 HEXA HEY2 HEYL HHAT HIGD1A HINT1 HIP1R HIPK3 HLA-DRA HMGA1 HMGB2 HMMR HMOX1 HNRNPC HNRNPF HNRNPUL1 HOMER2 HOMEZ HOOK1 HOOK3 HOXA10 HOXB3 HOXC4 HOXC6 HOXD10 HRAS HRK HSD17B12 HSP90AA1 HSP90AB1 HSP90B1 HSPA5 HSPB8 HTR1A HTRA4 HUWE1 HYOU1 IBA57 IFITM1 IFT140 IGF1 IGF1R IGF2R IGSF6 IGSF8 IHO1 IKZF3 IL17RA IL20RB ILK IMP4 INA ING1 INMT INO80D INPP5D INTS13 INTS2 INTS7 INTS8 IP6K1 IPPK IQSEC3 IRAK1 IRAK3 IRS2 ISL1 ITCH ITGA3 ITGB3 ITGB3BP ITPR1 ITPRID2 ITPRIP ITSN2 JAK1 JAK2 JMJD8 JMY JUN KANSL1 KANSL3 KAT7 KBTBD11 KBTBD12 KBTBD8 KCND3 KCNJ6 KCNK5 KCNQ5 KCTD14 KCTD15 KCTD2 KDELR1 KDM2A KDM3B KHSRP KIAA0319L KIAA1143 KIAA1191 KIAA1210 KIAA1328 KIAA1549L KIAA1671 KIAA1958 KIF1C KIF5B KIF6 KIN KLC2 KLF10 KLF4 KLF5 KLF8 KLHDC10 KLHDC3 KLHDC8A KLHL15 KLHL21 KLHL23 KLHL26 KLHL27 KLHL32 KLHL36 KLK10 KLLN KMT2C KMT5B KNG1 KPNA2 KPNA3 KPNB1 KRAS KREMEN1 KRT74 KRT8 KRTAP13-2 KSR2 LAMA4 LAMTOR1 LARP1 LAX1 LBR LCOR LDHA LDLR LGALS3 LHFPL2 LIFR LILRB5 LIN28A LIN54 LIN7C LITAF LLGL1 LMBR1L LMNB1 LNPEP LONRF1 LONRF2 LOXL2 LRATD2 LRBA LRIG2 LRIG3 LRP3 LRRC15 LRRC20 LRRC34 LRRC3C LRRC40 LRRC41 LRRC47 LSG1 LY6G5B LYSET LYSMD3 MACC1 MACF1 MAFG MAML1 MANSC1 MAP2K1 MAP2K2 MAPK14 MAPK6 MAPKAPK5 MAPRE1 MARCKS MARCKSL1 MARK2 MARVELD1 MAT2A MATN3 MAZ MBD2 MBD6 MBL2 MBNL1 MBOAT2 MBTD1 MCF2L2 MCL1 MCM3 MCM7 MCRIP2 MCTP1 MDM2 MED13 MED16 MED23 MED28 MET METTL14 METTL21A METTL25 METTL8 MFAP3 MGLL MICB MICOS10 MICOS10-NBL1 MID2 MIEF2 MIER3 MIGA2 MINK1 MITF MKLN1 MKNK2 MLEC MLLT1 MMAB MMP11 MMP3 MMS22L MOB1A MOB1B MOB3A MOB3B MOCS2 MOCS3 MON1B MORN4 MPDU1 MPI MPL MPLKIP MPP2 MPRIP MRNIP MRO MRPL12 MRPL44 MRPL49 MRPS14 MRPS16 MRPS23 MRPS27 MRTFB MSH3 MSH5 MSL2 MSMO1 MSN MSRB2 MTHFD2 MTMR10 MTOR MTSS1 MTSS2 MUC13 MYADM MYBBP1A MYC MYCBP MYCN MYH11 MYH9 MYLIP MYO18A MYO1F MYO9A MYOM2 MYPN MYPOP NAA50 NACC1 NANOG NANOGNB NANOS1 NAP1L4 NASP NAV1 NBEA NBL1 NCAPD2 NCBP3 NCEH1 NCK2 NCKIPSD NCMAP NCOA3 NCOA4 NCOA6 NCOR2 NCR3LG1 NCSTN NDST1 NDUFA7 NDUFAF3 NDUFC2 NDUFC2-KCTD14 NDUFS5 NECTIN4 NEDD4L NEK2 NEMP1 NEURL1B NEUROD1 NFAT5 NFKB1 NFKBIL1 NHERF2 NHLRC2 NHS NIT1 NKAP NKRF NLN NOA1 NOL9 NOP2 NOP53 NOTCH1 NPC1L1 NPM1 NPTN NPTXR NR1D2 NR2F2 NR3C2 NR5A2 NRF1 NRIP3 NSA2 NSUN4 NTRK3 NTSR1 NUCB2 NUCKS1 NUDT19 NUDT3 NUDT7 NUFIP2 NUP155 NUP160 NUP43 NUP62 NUP93 NUS1 NWD1 NXT1 OCIAD2 OCLN OIP5 ONECUT2 ONECUT3 OPA3 OR7D2 OSBPL10 OSBPL2 OTUB1 OTULINL OXA1L PABPN1 PAFAH1B2 PAGR1 PAIP2 PAK2 PALD1 PALS1 PAMR1 PANK1 PAPOLA PAQR5 PARD3 PARP1 PAX8 PAXX PCBD2 PCCB PCDHB11 PCGF3 PCNP PCP4L1 PCTP PDCD4 PDCL PDE3A PDE3B PDE4D PDE4DIP PDE7A PDE7B PDGFRA PDGFRB PDHX PDIA5 PDIK1L PDK1 PDP2 PDPK1 PDS5A PDXK PDYN PDZD8 PDZRN4 PEAK1 PEAR1 PEBP1 PEDS1 PEDS1-UBE2V1 PEG10 PELI1 PELP1 PEX2 PEX5L PFDN2 PFKFB3 PFKL PFN2 PGAM1 PGAM4 PGAM5 PGBD4 PGM2L1 PGPEP1 PHACTR4 PHAX PHC1 PHC2 PHF12 PHF14 PHKG2 PHLDA2 PHLPP1 PHLPP2 PI4K2A PIAS4 PIGO PIGR PIK3C2B PIK3CA PIK3R1 PIM3 PIP5K1A PITHD1 PITPNA PITRM1 PIWIL2 PJVK PKD1 PLA2G4E PLA2G5 PLAAT5 PLAG1 PLAGL2 PLCD3 PLCE1 PLCXD2 PLD6 PLEKHA1 PLEKHB2 PLEKHG3 PLEKHG4 PLEKHH1 PLET1 PLLP PLXNA4 PLXND1 PMPCA PNKD PNMA2 PNPLA6 POLH POLQ POLR1B POLR2J3 POLR3D POLR3K POMGNT1 POP4 POPDC1 POPDC2 POTEG POTEM POU5F1 PPEF2 PPFIBP1 PPIF PPIP5K2 PPM1D PPM1E PPM1L PPP1R10 PPP1R12A PPP1R12B PPP1R13B PPP1R14C PPP1R16B PPP1R3G PPP2R1A PPP6R3 PPTC7 PRICKLE1 PRIM2 PRKAA1 PRKAR2A PROSER3 PROX2 PRPF8 PRR11 PRR14L PRR5-ARHGAP8 PRRC2A PRRG4 PRSS23 PRXL2B PRXL2C PSMD13 PSMD3 PSME3 PSPC1 PTCHD1 PTCHD3 PTEN PTGFRN PTGS2 PTK2 PTK6 PTPN9 PTPRD PTRH2 PTX3 PUF60 PURB PYGO1 QDPR QKI QPCTL QSOX2 QTRT2 R3HDM2 RAB13 RAB15 RAB1B RAB21 RAB22A RAB2B RAB33B RAB34 RAB36 RAB3GAP2 RAB4A RAB5B RAB8B RAB9B RABGAP1 RAC1 RAD51 RAD51B RAF1 RANBP6 RAP1B RAP2B RAP2C RARA RASA4 RASSF4 RASSF6 RASSF8 RASSF9 RBAK RBBP4 RBBP5 RBM15B RBM24 RBM3 RBM43 RBM48 RBM8A RBMS2 RDH10 REEP3 RELN RESF1 RET RETREG2 RETSAT RFT1 RFTN2 RFX3 RGPD4 RGPD5 RGS14 RGS6 RHOF RHOT1 RICTOR RIF1 RILPL1 RLIM RMDN1 RMND5A RND1 RNF144B RNF152 RNF182 RNF187 RNF24 RNF4 RNFT2 RNPS1 RO60 ROCK1 ROCK2 ROPN1L RORC RPAP1 RPH3AL RPL15 RPL18A RPL21 RPL28 RPL5 RPL7L1 RPP30 RPRD2 RPS23 RPS24 RPS26 RPS6KA5 RRAD RREB1 RRP12 RRP7A RTCB RTL6 RUBCN RUNDC3B RUNX1 RUNX2 RXRA S1PR2 SACK1B SAMD4A SAMD4B SAR1A SART3 SC5D SCAMP4 SCAND3 SCAP SCD5 SCN1A SCN7A SCNM1 SCO1 SCRG1 SCRIB SCUBE3 SCYL3 SDE2 SDK2 SEC14L4 SEC14L5 SEC16A SEC61A1 SEL1L3 SELENOI SELENOS SENP5 SENP8 SERAC1 SERBP1 SERINC3 SERPINE1 SERPINF2 SERPING1 SERTAD1 SERTAD2 SERTAD4 SETD3 SETD7 SETD9 SF3B2 SF3B3 SFT2D2 SFXN1 SFXN2 SFXN4 SGPL1 SGPP1 SGTB SH2D5 SH3BGRL SH3D19 SH3RF1 SHISA2 SHOC2 SIAH1 SIGLEC14 SIN3A SIPA1 SIRT1 SKIL SLC10A6 SLC11A2 SLC12A5 SLC16A1 SLC16A4 SLC17A4 SLC19A3 SLC1A2 SLC1A4 SLC1A5 SLC22A14 SLC22A3 SLC25A23 SLC25A34 SLC25A36 SLC25A45 SLC25A6 SLC26A2 SLC27A1 SLC29A4 SLC35A4 SLC35E2B SLC35F4 SLC35F6 SLC37A2 SLC38A7 SLC39A11 SLC39A6 SLC39A7 SLC41A1 SLC46A3 SLC5A3 SLC5A5 SLC60A1 SLC6A17 SLC6A4 SLC71A2 SLC7A11 SLC7A14 SLC7A5 SLFN12L SLIT3 SMAD2 SMAD4 SMAD5 SMAD9 SMARCA4 SMC1A SMCHD1 SMS SMURF2 SNAI1 SNAI2 SNED1 SNRK SNRNP27 SNRPD1 SNRPD3 SNTN SNX1 SNX11 SNX27 SNX9 SORD SOX11 SOX2 SOX6 SP1 SP140L SPAST SPATA13 SPATA2 SPATA3 SPEM1 SPINDOC SPRING1 SPRY4 SPTAN1 SPTLC2 SRC SRCAP SREBF1 SREBF2 SRPK1 SRPRA SRRD SRSF1 SRSF7 SSBP2 SSR1 SSR2 SSR3 SSX2 SSX2B ST8SIA4 STAG1 STAMBP STARD5 STARD7 STAT5B STAT6 STK10 STK3 STK35 STK38 STK4 STRIP2 STS STX3 STX6 STYX SUCLA2 SUCO SUFU SUGT1 SUMF1 SUMF2 SUPT5H SUPT7L SURF4 SUSD1 SUZ12 SV2B SYNJ2 SYT5 SYTL3 TACO1 TADA2B TAF13 TAF1D TAGLN TAGLN2 TANGO2 TAOK1 TARDBP TASOR TBC1D19 TBC1D24 TBC1D2B TBX3 TBXA2R TCEAL1 TCF12 TCF23 TCIM TCOF1 TCTN2 TECPR2 TENT2 TENT4A TERF1 TES TESK2 TESMIN TEX261 TFAP2C TFIP11 TGFBR1 TGFBR2 TGFBR3 TGFBR3L TGOLN2 TGS1 THAP5 THUMPD3 TIAL1 TIAM1 TIGD2 TIMM10 TIMM50 TJAP1 TLCD2 TLK2 TLN1 TLNRD1 TM4SF1 TM6SF2 TMBIM6 TMC7 TMCO5A TMED10 TMED5 TMED7 TMED9 TMEM11 TMEM120B TMEM167A TMEM170B TMEM184C TMEM192 TMEM209 TMEM239 TMEM245 TMEM248 TMEM33 TMEM41B TMEM42 TMEM59 TMEM63C TMEM68 TMEM91 TMPRSS12 TMTC1 TMTC3 TNFRSF13C TNFSF15 TNFSF9 TNNI1 TNPO1 TNPO2 TNRC18 TNRC6A TNS4 TOM1L2 TOMM20 TOMM40L TOPBP1 TOR1AIP2 TOR2A TOX4 TP53INP1 TP53INP2 TPCN2 TPD52 TPD52L2 TPPP TPR TPRG1L TRAF1 TRAF3IP2 TRAF6 TRAPPC2 TRAPPC2B TRARG1 TRIB1 TRIM10 TRIM13 TRIM28 TRIM36 TRIM37 TRIM4 TRIM65 TRIM66 TRIM72 TRIO TRMO TRMT112 TRMT9B TRMU TRPM7 TRUB2 TSC22D2 TSEN54 TSKU TSLIG3A TSPAN13 TSPAN6 TSPYL1 TSPYL4 TTC21B TTC39B TTC9C TTL TTLL1 TTLL7 TTLL9 TUB TUBB2A TUBB4B TULP3 TUSC3 TUT1 TVP23C TWSG1 TXNDC16 TXNIP TYRO3 UBA2 UBAP2L UBE2B UBE2D1 UBE2D4 UBE2G2 UBE2N UBE2Q1 UBE2R2 UBE2V1 UBE2W UBLCP1 UBR4 UBXN2A UBXN2B UGCG UGGT1 UHMK1 ULBP3 ULK2 UNC13C UNC45A UNC5C UPK3BL1 UQCRQ USF1 USP25 USP46 USP6NL UST UTP14C VANGL1 VARS1 VASP VEGFC VGLL3 VLDLR VMA22 VMP1 VPS13C VPS13D VPS26B VPS4B VPS53 VXN WARS1 WASL WDCP WDR13 WDR26 WDR46 WDR55 WDR75 WDR77 WDR81 WDTC1 WEE1 WFDC8 WFIKKN2 WHAMM WIZ WNK1 WNT1 WNT3A WNT7B WRN WSB1 WWTR1 XIAP XKR4 XPO1 XRCC6 XTBD1 YAE1 YEATS2 YES1 YIPF4 YIPF5 YME1L1 YPEL1 YPEL2 YTHDF1 YWHAB YWHAZ YY1 ZBTB18 ZBTB20 ZBTB26 ZBTB3 ZBTB33 ZBTB34 ZBTB37 ZBTB8B ZC3H18 ZCCHC24 ZCCHC8 ZFAND4 ZFHX3 ZFHX4 ZFP1 ZFP36L1 ZFP69B ZHX2 ZIC5 ZKSCAN3 ZKSCAN8 ZMYM1 ZNF100 ZNF106 ZNF107 ZNF117 ZNF124 ZNF135 ZNF148 ZNF17 ZNF207 ZNF236 ZNF250 ZNF264 ZNF280C ZNF284 ZNF317 ZNF324B ZNF329 ZNF367 ZNF385A ZNF394 ZNF417 ZNF426 ZNF431 ZNF44 ZNF442 ZNF45 ZNF451 ZNF460 ZNF468 ZNF480 ZNF490 ZNF491 ZNF500 ZNF503 ZNF548 ZNF552 ZNF557 ZNF560 ZNF562 ZNF573 ZNF584 ZNF585B ZNF587 ZNF607 ZNF609 ZNF614 ZNF641 ZNF652 ZNF665 ZNF667 ZNF674 ZNF681 ZNF695 ZNF70 ZNF701 ZNF703 ZNF708 ZNF713 ZNF726 ZNF736 ZNF749 ZNF770 ZNF790 ZNF800 ZNF805 ZNF846 ZNF860 ZNF878 ZNFX1 ZSCAN22 ZSCAN29 ZWINT ZXDA ZYG11A ZYG11B
